Paper: PMC10643472
Gene lists read by software from the paper's tables and supplementary files (Rummagene). Names were converted to human gene symbols, whatever the organism studied; row order is not kept.

Column: 41467_2023_43153_MOESM14_ESM.xlsx-Figure_1-Unnamed_17
Caption: Source Data
Genes (5): VEGFA IGF1 NGF HGF FGF2
